Paper: PMC13704008
Source: Rummagene, which extracts columns of genes from supplementary tables. Genes are given as human symbols even where the study used another organism, and not in the table's order.

Column: v1.xml-Table_4-Locus; v1.xml-Table_5-Locus
Genes (5): HLA-B, HLA-A, HLA-C, HLA-DRB1, HLA-DQB1
